Paper: PMC12721125 (part 135 of 164)
Source: Rummagene, which extracts columns of genes from supplementary tables. Genes are given as human symbols even where the study used another organism, and not in the table's order.

Column: peerj-13-20467-s006.xlsx-c5_go_v2023_2_Hs_symbols-Unnamed_774
Genes (203): SGK3, TNKS, SLC17A4, UPF1, PLPP2, MNX1, RUSC1, TIAM1, TASP1, MRPS26, PEG3, SIRT3, MAP2K2, SRI, LZTR1, PRKCE, OR1G1, UFL1, TRPV4, TRPM4, STAM, TRAF3IP3, RPSA, SMPD3, LAMB2, KPNA2, THTPA, MTMR2, WDR45, MBL2, PLPP6, RFPL3, TUBGCP4, NRXN2, NAPB, SPEG, PAEP, MED1, KCNN4, TOP3A, WDR47, WARS1, ROBO1, ITGA10, LEP, SPAG17, SNX9, SQSTM1, IL16, RAPGEF1, TSC2, PFN1, PNKP, RC3H2, MID1IP1, MYB, TUBA3E, NCMAP, SIRT7, MEAF6, SNX6, SMCP, RPL13A, SEC23B, SLC13A1, SLC16A1, TFF1, OPHN1, KRT9, SHTN1, HYOU1, SEMA6A, PRKAB2, PAK2, NPHS2, RAB9A, PSENEN, MVB12B, TSPAN6, IL6R, SANBR, PDZD7, PLEKHB1, PKM, MSH2, TIE1, GLRX, KAT5, POLR3F, INHBE, SLC26A6, INHBA, PCBP1, SESN2, SUFU, PROKR2, KCNAB1, NBN, INHBB, SPDYA, SLC1A1, NCK2, SGSM3, SIPA1L3, MRE11, PRAM1, NFIX, VNN1, PGM5, MFSD2A, TLE4, POP7, TNFSF11, N4BP3, PDHB, SRMS, ZW10, LMOD2, ZMYM1, ORAI1, NQO1, SIRT5, QTRT2, NKX2-1, TAF11L10, USP3, S100A8, PRSS56, NFATC4, SLC6A2, TERT, SH2B3, IL23R, S100A12, JMJD8, S100A9, XDH, MLST8, OR4A16, MCEE, ITK, SLC5A6, NKX3-2, LGR6, UBE3C, MBIP, NUP54, HOXD9, ZDHHC9, RRN3, PLAG1, RPL13, VDAC2, SMARCA2, LGALS1, SYT11, WNT10B, UCP2, SHANK3, RAP2B, PLK3, SLC13A5, ITGA2, TRAT1, KLRK1, IPO7, RPL15, POLR1B, WNT3, PPP1R11, TMEM100, VPS35, GUCY2F, PLK4, STK3, KIF13B, NKX2-6, SOCS7, STK10, LYL1, SMN1, SNCA, LRPPRC, IGFBP5, PPARD, STX3, LRRC8A, TNFAIP6, SEMA6C, MYDGF, SPHK2, KEAP1, IRS2, PLEKHG6, TAL2, MICAL1, SMCR8, OTULIN, LRP5, P2RX3, POU4F1, NTSR2, TRIB3

Column: peerj-13-20467-s006.xlsx-c5_go_v2023_2_Hs_symbols-Unnamed_775
Genes (204): GUF1, IQGAP1, SMURF1, SH3RF1, ZWILCH, TUBGCP5, SLC13A2, P2RX7, LMOD3, NPNT, PIERCE1, SCAND3, RRP1, SOCS3, TBL1XR1, KCNAB2, SLC14A1, NCAPD2, PENK, PRDM1, TLE5, MROH2B, ZFP36, MAP3K13, GLS, MECOM, IL24, LRRC8C, NAPG, ST14, OSBPL8, UTY, TNNT1, RAB9B, NR1D1, PELP1, WNT3A, MRPS27, KIF14, SNAPIN, TMEM250, IL17A, SIRT7, TRIM43, KHDC3L, RPL23, RAPGEF2, NFKB1, SNW1, HP1BP3, VPS33B, MACC1, MCL1, RFPL4A, SMPD3, MFF, RPSA2, SH3BP4, NDNF, STK4, OS9, PRKACA, NCSTN, PSKH1, LHFPL5, PTAFR, INHBB, PLAGL1, POT1, ITM2A, SPAG4, UFL1, SIX1, PLPP3, MYC, TSC1, SMARCA4, MICAL3, PLSCR3, TTBK1, JPT2, SMPDL3B, PLA2G1B, UBE3D, MGAT2, TAF11L11, LRP8, STAC, TRAPPC1, TOPBP1, TIMD4, SLC6A1, KNG1, NFE2L2, SEMA6D, SMN2, INPP5K, MSR1, SEC24A, NKX6-1, SLC27A1, TOE1, TSG101, MLXIPL, TNFSF18, TRIM6, LZTS2, SHH, OR1I1, SLC6A3, WNK1, TEX10, MBOAT4, S100A4, TBR1, SPEF2, NUP58, TIPARP, SIPA1L1, LGALS3, WNT4, PRKCZ, SAR1B, NRXN3, PCBP2, NKX3-1, INS, P2RX4, ITPKA, LEPR, WASHC1, PAQR3, PLPPR1, SIRT2, SON, RAB11FIP2, STAP1, RCHY1, LRRK2, NAPEPLD, VIPAS39, OR4A47, TMEM108, RPL17, MORC2, SH3BP1, POU4F2, KAT6A, SIX5, KRAS, PSEN1, SH3BGRL, PAIP1, MYOCD, IRX3, PPARG, SLC1A1, MCM3, VPS54, ROBO2, RARA, OGFR, XIAP, POLR3G, ITGA11, SUMO1, OVOL2, TFPI, SOX4, SPI1, PDHX, TUBA4A, IL7R, S100A9, LAMC3, STK11IP, PLEKHN1, SPHK1, RPL13A, SLC26A7, IGFBP6, SERPINE1, PFN2, ULK1, MYCBPAP, TANK, PLK4, PLXNB1, POU3F4, POLDIP2, SRPK1, MTNR1B, UPF2, SLC17A5, S100A7, HYPK, WEE1, ZMYM2, STX4, TRPM8, NKX2-5, MIDN, LARGE1, PPP1R12A

Column: peerj-13-20467-s006.xlsx-c5_go_v2023_2_Hs_symbols-Unnamed_776
Genes (200): MAD2L2, ZC3H15, PLIN1, SUMO3, UPF3A, POU4F3, PPP1R12B, SMNDC1, SKAP1, SLC13A3, SLC6A11, POT1, SCARA5, SIRT1, VMP1, SRPK2, PLCB1, SIPA1, LARP4, UMOD, PLPP4, PGAP1, SNAP23, SNX4, TIRAP, NAV1, S100B, STXBP1, RPL5, INPPL1, NAPA, KCP, WNT3, SPATA2, TOPORS, VAX1, TGFB1, SDE2, TTLL12, RARRES2, LIF, SLC26A9, UBE4A, IL36A, GLS2, SMARCB1, NKX3-1, PIERCE2, ZFP36L1, SLC25A22, MRPS28, P2RY11, SLC17A6, TBP, SEC24B, OXTR, STAC2, NCAPD3, SPAG6, RRP12, WT1, RPL18, TRPV1, ISCU, MAP3K5, WNT4, LRPPRC, MSX1, SERPINF1, NCBP1, PTGDR, TRIM65, PTCHD3, SIX4, TBK1, WNT3A, ITGA2, PLXNA3, GUK1, ILF3, MCPH1, PMCH, PLAGL2, PADI4, KIF15, P2RX5, LSS, SHFL, S100A8, TOR1A, ITPKB, MUSK, UQCC1, IAPP, TRIM17, KIAA0319, NSG1, TLE6, STAM, LRSAM1, NPPC, LALBA, ITM2B, PER1, PRKD1, OSBPL7, NFKB1, NDFIP1, ZMYM3, PDK1, SOCS5, KCNAB3, PLPPR2, S100A6, MCU, RFPL4AL1, MBP, TAF11L12, SPEM1, ROGDI, PSPC1, STK31, VSIG4, HPF1, TBX1, SLC7A11, POU4F2, IQGAP2, SLC2A4, NODAL, SNCA, SH3RF2, WFS1, SOCS2, RASAL3, KAT6B, MFN2, SHH, MORC3, NDP, NUP62, PRDX1, LGALS9, MMD, LHX1, PANX1, TJP1, TUBA4B, IL17B, INS-IGF2, RDX, OGFRL1, INS, NKX6-2, RABEP1, SUCO, N4BP1, SHOX2, LRRC8D, MSH2, TNFSF4, TGFBR1, MICALL1, TRIOBP, OR1J1, NFKB2, SLC14A2, TOLLIP, KRT18, PPARGC1B, PCBP3, TTC17, PRKAG1, MACIR, LARGE1, PLK5, MECP2, RAB11FIP3, PGAM4, SKIL, TMEM151A, SPHK2, IGSF10, KALRN, MYD88, POU2AF1, TSNARE1, SPON2, WWC1, TNNT2, NRDC, STC1, TUBGCP6, SPAG5, SLF1, SEMA7A, RRP7A, MGAT4A, PARD3, ZWINT

Column: peerj-13-20467-s006.xlsx-c5_go_v2023_2_Hs_symbols-Unnamed_777
Genes (197): SLC6A12, MDH1, TLN1, ILRUN, TRIP4, SIRT6, JAG1, RPL14, SKAP1, PCBP4, PMAIP1, NOG, HR, SULT1E1, PPFIA2, LILRA5, PTGDR2, P2RX6, TOR1B, PKP1, NPR2, RRP1B, TTC8, TUBA8, SLC17A7, SPAG8, PLPPR3, SHOC2, VPS11, SNAP25, SHMT1, STIM1, PGF, OR1J2, MCUB, S100A9, SSC5D, XBP1, NFKBIA, PTAFR, TBR1, SQSTM1, NFKBIB, SENP3, WNT5A, RASGRP1, KCTD13, VAX2, PHF24, MMD2, RPS3, LRRK2, PAK1, NCAPG, SERPINE1, MGARP, OPN1LW, S100A8, POU2F1, MAD2L1BP, TSPO, LHX2, XRN2, S1PR1, SLC26A4, MED1, SLC7A5, PDK2, RAB11FIP4, NCBP2, PF4, KAT7, SPAST, MYDGF, MYCBPAP, SOD1, NEB, NTNG1, IGSF8, IL36B, SLC13A4, MBTPS1, LTA4H, UQCC2, SMU1, KCNB1, STOM, NKX3-2, MSH4, KANK1, ROM1, PPP1R12C, MICALL2, PLPP5, SLC15A1, TGFBR2, TBX21, SPHK1, SLC19A2, SOD2, OR4A5, MAP6, P2RY12, NUP62CL, NRDE2, ITM2C, IQGAP3, PRKAG2, PANX2, POU4F2, PRKDC, PTDSS1, INSL3, STXBP2, WWC2, NCAM2, ISG15, SIPA1L1, SMARCC1, SOCS5, SPEM3, TP53, SLC2A1, TONSL, POLA1, OTC, SLC29A3, MKS1, SCARB1, MORF4L1, USH1C, NDFIP2, TGFB2, TMEM185A, LSM1, IL17C, MGAT4B, NAPB, TRIM21, SERPINF2, STAC3, TWF1, STAM2, NAB2, L1CAM, SLC30A8, MSX2, WNT3A, ZFP36L2, TRPC5, SHC1, LAPTM4A, KICS2, PLK3, PRDX2, VSIR, PARD6A, NLRC3, LRRC10, TXK, SHROOM1, TLR3, PLXNB1, RABEPK, LBX1, TNNT3, SOCS6, PPHLN1, MAF, UBE4B, KIF16B, SEC24C, TMBIM6, SUMO4, TAF11L13, POU5F1, RHEB, WNK1, TRPV4, RELA, RASA1, RPL18A, INS, ZMYM4, SLF2, MRPS30, ICAM1, PLRG1, ITGA2B, PPARA, TBX10, TNFSF9, LGALS9B, LATS1, GLUD1, UPF3B, SPP1

Column: peerj-13-20467-s006.xlsx-c5_go_v2023_2_Hs_symbols-Unnamed_778
Genes (197): HROB, TMPRSS6, RRP36, MAPK1, KANK2, LGALS9C, RPS6KA1, USH1G, NCAPG2, TTN, VTCN1, OTUD7A, SCGN, IL10, P2RX7, LSM2, MCUR1, IRF1, POU4F1, NLRP12, SESN2, SHH, S100A9, TUBAL3, MILR1, PNPLA3, SRARP, MAD2L2, SALL1, INAVA, JAK1, SLC22A14, TGFB3, NDN, SMARCC2, YBX2, SOX10, IL17D, WWC3, THG1L, MEF2C, PKP2, MMD, PTGER1, TLR1, SERPINF1, MSH5, MRPS31, STX3, SON, TOP3A, PAK4, LRRC27, STEAP1, PLSCR1, USP39, LHX3, TOR2A, INSL4, WWP2, KIF22, PLPPR4, PMAIP1, TAF11L14, TRIM23, UBOX5, SHROOM2, NUP85, PPID, SETD2, STIM2, WNT7A, NAPG, SLC15A2, SPESP1, NFKBIB, MORF4L2, SPATA17, SLC9A1, JAK3, NOS3, PRKAG3, RRS1, PFKM, RABEP1, OR1J4, SPATA2, KAT8, SIPA1L2, ZMYND11, PANX3, TNR, STXBP3, S100P, TSC22D4, TSLP, SOD1, SRC, KCNB2, NFKBIZ, LAG3, NCBP3, RASGRP4, PTK2, SLC17A8, PPARGC1A, MBTPS2, SLC6A13, RABGEF1, SMAD7, MMP9, NCDN, PHACTR1, LARGE1, LILRB4, SLC2A2, SAXO6, WNT5A, SNAP29, SUN1, P2RY6, TWF2, PRKN, VDR, SPANXA1, H1-7, TSEN2, PAK2, MGAT4D, PRELID1, NBN, SIX1, LTC4S, PIEZO2, TP53BP1, SEC24D, TYRO3, RFPL1, LDB1, RORB, MIA2, XCL1, TNXB, MAFA, PPIL1, LCP1, UQCC3, NTNG2, VPS16, PNOC, GLUD2, PDCD11, SHMT2, ID3, PTDSS2, RC3H1, NKX6-1, NEBL, OPN1MW, TBX15, TGFB1, STAT1, SLIT2, SULT2B1, ITGA3, RPL19, POLRMT, IL36G, KDR, MYH9, ZMYM5, SIRPG, TMEM222, PLPP6, MYO3A, TMED2, SPOP, NSF, PARK7, PLOD1, SOS1, ITGB1, INSIG1, SLC13A5, TCF4, KIF17, SLC2A13, RPL15, STT3B, RHOA, PPP1R14A, PDK3, PPP1R9A, MTCH2, NPY, PPARD, SLAIN1

Column: peerj-13-20467-s006.xlsx-c5_go_v2023_2_Hs_symbols-Unnamed_779
Genes (197): KBTBD6, TOB2, TCF7L1, SIRT2, TSPYL5, IL12A, NCAPH, SPANXA2, SHROOM3, IDO1, TSG101, TWF1, SLC15A1, LDB3, STIMATE, SIAH2, S100B, LYPLA1, MIA3, SLC2A4, MNAT1, RC3H2, MGLL, RPL21, MSH6, TYROBP, RPS6KA3, PREX1, TBX18, RSPH1, VPS18, SKIC2, SLC30A8, STEAP2, PARP1, YTHDF1, PABPN1, JAK2, H6PD, SLAIN2, VENTX, PLOD2, PPARG, PML, PTGER2, UBQLN1, MYL7, RRP7A, LHX4, LRRC39, JMJD4, SEMG1, RHOC, RFPL2, INSYN1, MECP2, NSFL1C, SETDB2, INSL5, PLPPR5, TGFB2, TOPBP1, PRKAR2B, INSIG2, SPIN1, SIX2, MPHOSPH8, RPL17, SPC24, PARK7, TUBA1A, MMD2, PPP1R9B, PPP1CC, MKRN2, TNF, SRMS, OTUD7B, PGR, NCALD, PPM1A, TRIM29, KCNC1, SPG21, STUB1, KIAA0319, SORBS2, LGMN, NUP88, NFKBIL1, TP63, TMEM183A, SLC31A1, PPP1R14B, PTGDS, TMEM266, ITGA4, PLEC, SLC15A3, SCIN, NUMB, SLC18A1, SLC6A14, WWTR1, LARGE2, PDCD7, OR1K1, MDH2, TLR10, ZMYM6, TOGARAM1, SMARCA5, SLC9A3, TAF11L2, XRCC6, PDK4, STX4, MRPS33, PLPPR1, PHLDA2, IL17F, SPHK1, NR0B1, USH2A, PIGR, USP4, INHBB, TOR3A, SIPA1L3, KIF18A, PNPT1, HSF1, RAC1, NLRP2B, SUN2, RP1, NKX6-2, RASL11B, NFX1, UPP2, IST1, OR4B1, STAT2, PAK3, VTN, MYO3B, NECTIN1, SOX30, KAT6A, LSM4, TGFBR3, MTDH, NOTCH1, ZNF622, MAFB, PTK2B, NCF1, XIAP, PANK2, PPHLN1, TSPOAP1, YBX3, GLUL, SORD, SLIT3, WNT7A, SMARCD1, SRC, SLC22A16, MAPK11, LIMCH1, ITGB3, MEIS3, SCAMP1, TMEM100, SCN7A, TUBB, RABL3, NDUFA13, POLG2, SNAP47, KIN, STXBP4, SET, MDM2, MAGEA1, LDLR, LAMA1, P2RY1, SYAP1, POT1, UQCC4, IL36RN, PRKRIP1, OPN1MW2, SPOPL, SFMBT1

Column: peerj-13-20467-s006.xlsx-c5_go_v2023_2_Hs_symbols-Unnamed_780
Genes (196): ZMYND11, SLC3A2, NEDD4, PES1, SEMG2, SRPK1, MRPS34, INSR, PNKP, VPS25, GLYAT, SIRT6, SLC25A31, NFXL1, WNT7B, TBX19, PTN, KIF5B, NOTCH2, PIP, SLC15A2, JCAD, ITGB1, PRLR, HSF2, PARP14, MMP2, RSPH4A, SLITRK3, PNPT1, SLC15A4, SCNN1A, PHLDB2, MLLT3, NECTIN2, MGST1, LAMA2, LIMA1, MEFV, NCK1, TMEM204, PTGER3, MAGEA3, MOB1A, SHROOM4, LHX9, MICALL1, TRIP10, SPC25, SMARCD2, LUC7L, PPM1B, INSL6, LGR4, KARS1, STEAP3, PPP2R5B, SPINK7, TOX, NCMAP, XCL1, STX5, SYK, SRD5A1, HACL1, YTHDC1, WBP2, YWHAG, TH, SPIN2A, PPARGC1B, RDX, SIN3A, PARP1, TLR2, NUP93, SLC39A12, INSYN2A, UQCC5, STXBP5, TP73, TUBB1, PFAS, OCEL1, SPHK2, SMAD4, PRKCE, SAMD14, IL17RA, IER3, OR4C11, INPP5K, POU1F1, PPM1E, IL37, TWF2, SLC6A2, NCF1, NCOA4, TTBK1, PLSCR1, SPANXB1, MRGBP, RFPL3, NSUN2, TAF11L3, KBTBD7, SIX4, PASK, SNAPIN, MYLK2, TXN, PLPPR2, TOPORS, NCAPH2, SOS1, SIRT1, SLC18A2, P2RY12, SCN1B, RPS7, PPP1R13L, TDG, RPE65, SOX9, LRRC49, MAFF, ITGA5, RICTOR, USP49, SPA17, RACK1, STX7, MAPK12, PRF1, KCNC2, OVGP1, SETD2, SLC35D3, USP45, PMAIP1, OR1L1, TPM1, SPRTN, PLK1, VWC2, POMC, OPN1MW3, PHF10, SUPT7L, TTC7A, RPL18, PTGES, KIF18B, MTM1, SCAMP5, LEF1, LIMD1, RBBP4, PARVA, STAT5B, MST1R, TOR4A, MELK, LSM5, SKIC3, TGFB3, NFKBIZ, MYOCD, SFRP1, TNFSF11, NLRP3, PPM1F, TSGA10, UBE2K, RAC2, YES1, SLC30A10, VIM, PPP1R14C, IL12B, NKX6-3, LYPLA2, RPL22, PAK1, ITGB6, UBR1, LAT, NR2F2, ZNF675, KIR2DL4, KBTBD6, SMC5, TMEM50A, ME1, STK11

Column: peerj-13-20467-s006.xlsx-c5_go_v2023_2_Hs_symbols-Unnamed_781
Genes (194): PARK7, RSPH6A, STK39, REG3A, NEDD4L, MOB1B, SMC6, MTOR, OPN1SW, SKIL, KIF19, TPM2, RTN1, KIF7, PHAX, TUBB2A, SPI1, NEO1, STXBP1, VPS28, MYO7A, SLITRK6, TRPM2, THBS1, LAMA3, TBX2, SOX10, PPIE, PARP9, SMARCD3, LAX1, SMAD7, PPP3CA, PFKFB1, LSM6, UBQLN1, PRNP, YY1, TPPP, SPN, LIF, PPM1F, NCS1, YWHAH, SLC4A2, TDRD3, IL6, MMP12, P2RY4, RAG1, SIRT1, ITPKB, TMEM258, PPP1R14D, KBTBD8, GLYATL1, SCN2A, INSR, KCNC3, PITPNA, SAXO1, NGFR, SNCA, TUNAR, TSGA10IP, IL17RB, SLC30A2, PLS1, SPIN2B, SIRT3, TXNIP, KBTBD7, TMEM215, RALA, VMAC, PPBP, TXN, IL16, RPL22L1, SKIC8, XK, STEAP4, ZMYND8, PML, SP1, LIMCH1, NLRP6, PHPT1, MZB1, INS, SETMAR, SPRY2, PTGFRN, POU4F2, SIX5, WIZ, SLC15A3, MAFG, SFRP2, STING1, SRPK2, NDC1, LIMK1, MERTK, INSRR, SPACA9, LRWD1, MAGEF1, UQCC6, TP53, MELTF, POLDIP2, SLC18A3, NCOR1, PLSCR3, VCL, IER3IP1, POU2AF2, OR4C12, PLPPR3, UBR2, SLC15A5, TMPRSS3, MNX1, SRD5A2, PTGER4, RPL18A, ITGA6, MAPK14, SCNN1B, SPDL1, SLC9A1, RPGRIP1, VDR, PRG3, SCCPDH, TYROBP, TAF11L4, NT5C3B, HADH, TPT1, RFPL4A, SETDB1, MRPS35, NFYA, KLF10, RIPK1, NUP98, SLC26A3, RRP8, JMJD8, MSTN, HSF2BP, PRMT3, MACROH2A1, SYK, LEMD2, TLR4, PTPN11, SLC6A20, NMNAT1, LUC7L2, SPATA16, XIAP, PHF8, OCLN, STXBP5L, MGST2, INSYN2B, YTHDC2, WASHC2C, TACSTD2, LIMA1, PAX2, PAWR, PPP1R13L, NOTCH3, SLC51B, RBBP7, ITGB3BP, MEIG1, SHTN1, YWHAZ, PPP1R35, MICALL2, NCK2, NR3C1, STYX, ME2, PARP14, P2RX7, OR1L3, MSC, POT1

Column: peerj-13-20467-s006.xlsx-c5_go_v2023_2_Hs_symbols-Unnamed_782
Genes (196): WT1, KIF1A, SCNN1D, POU4F1, SMARCA5, SLC6A3, NFYB, SLC6A4, THRA, TMPRSS5, SREBF1, SP5, PPP2R3A, OR4C13, SRPK3, TBX20, TP53BP1, RALGAPA1, PPARA, NEDD9, RPGRIP1L, SIAH1, SETX, ILDR1, SAXO2, VEGFA, SMG1, INTS9, TP63, HSF4, PFKFB2, TIA1, USH1C, LILRA2, MIDN, SPDYA, PABIR1, MOSMO, LSM1, MGST3, TERF1, SCN5A, TMEM231, SNCAIP, MALRD1, MTURN, HADHA, LDLR, LIMD1, PIK3C2A, NDC1, PPP1R12B, SMIM1, JADE1, TAF11L6, MAGED1, PJVK, SLC26A6, GLYATL1B, PNKP, ITGA7, SPIN3, MMP14, ME3, KCNC4, IRAK4, INVS, SFRP5, PARP9, RAP1A, SCG2, SYNE1, SLF1, SETDB2, SLC16A1, IL17RC, P2RY6, JUP, NLRP7, UCN, RPL23, NOTCH4, PPIH, SLBP, LSM7, PRAME, PLPPR4, SUFU, TLR6, KLF2, PROM2, MAGI2, RSPH9, STXBP6, SPAG1, MSGN1, SKAP2, ZAP70, LUC7L3, PTGFR, SMARCE1, NTAN1, STOM, TPM3, STIM1, LIMK1, VPS18, TRAP1, TAL1, STMP1, SIRT4, UQCR10, OPN3, WDPCP, TP73, PRKAR1A, TRAF6, KCTD10, MFAP1, VIM, TUBB2B, NCKAP1L, MYO9A, NDEL1, OCRL, PPP2CA, PAX6, SRC, KISS1, SKOR2, PRODH, YTHDF1, RBM14, SLC30A3, NOC2L, SPSB1, NEUROG1, PLS3, VPS33A, ZACN, IFI16, MSX1, LIMK2, RIPK2, YTHDF2, MEP1A, RFPL4AL1, SOX15, NDE1, SLC18B1, PARM1, OR1L4, PPARG, PPP1R15A, IL17A, UBA2, STXBP2, SKP1, MOB2, TWNK, UBR3, MAPK9, N4BP2L2, MET, PPP1R10, PPP3CB, NUTF2, RPL19, POU2F1, NHERF1, UBAC2, KDSR, TSC1, PMVK, RRP9, SLC5A3, PHIP, ZNF117, INSR, ZBTB4, MRPS5, PHF5A, PTPN2, RELA, SPINK5, LAMA4, PTGIS, TSKS, SPATA19, TNFAIP1, NR5A1, SLC15A4, LEP, RTN2, ITPR1, XIRP1

Column: peerj-13-20467-s006.xlsx-c5_go_v2023_2_Hs_symbols-Unnamed_783
Genes (197): PBK, PARN, THRB, MIEF1, PKD1L3, PIH1D1, RIPK3, KIF1B, UQCR11, MMP9, SLC11A1, MSX2, MUL1, SIDT2, KCND1, SPAG16, STAB1, SNIP1, STK10, SLC8A1, SLC1A1, ITGA8, KIT, MSH6, KCTD13, LIPE, ILDR2, RBM4, UBAP1, VIP, NUCLEOLIN, STIM2, MOV10, TMEM175, KLF4, PRODH2, PPP1R15B, XBP1, LAMA5, SLF2, NR5A2, PACSIN3, UFD1, TUBB3, SBDS, NOCT, PTPN22, SMYD1, KHDRBS1, PPP1R15A, PPP2R3C, TICAM1, PPARGC1A, NCF2, SUMO1, IQSEC2, TRAF6, POU2F2, LTA4H, SF3B3, ZDHHC12, RGMA, MRPS6, PROX1, SCRIB, RRS1, OR4C15, TBX21, NXF1, SMPD3, ZC3HC1, IRS1, SPN, VGF, MEP1B, SNCG, STRIT1, PFKFB3, TNF, PPT1, ZBTB1, PPP4R4, NDFIP1, UBR4, LIMK2, HARS1, SLC7A11, YWHAH, TSSK2, LDLRAD4, RPL13A, SOX17, SLC12A2, PLPPR5, TET1, PTGIR, MFN2, SLC16A1, NDEL1, RTN3, OR1L6, TPR, PPM1A, PAX8, SCG3, NOTO, IL17RE, RALGAPA2, NLRX1, PRKCA, VASP, ITPR2, RPL21, KARS1, ZNF146, TAF11L7, TOPORS, SLC30A4, PTGS1, PAXIP1, SPHK1, YY1, MAPK14, HSFX1, LIMD2, IFI27, TRIM23, PRAMEF1, PHOX2A, PPARG, SIRT5, MAPT, NDC80, XRCC1, VPS33B, TRAIP, SGCD, LSM14A, SYS1, SCNN1G, LILRA4, SORL1, MECR, MOB3A, STX4, NFYC, SLC19A1, JADE2, SRR, SP7, SUCNR1, PACC1, SLC6A4, MAK, STXBP3, PCBP2, NEK10, GLYATL2, WNK1, WAS, SKI, TPM4, TMIGD2, TSC2, SPSB2, NACC1, SLC16A10, UBB, RPL23A, TXN, LYRM2, PNN, SLC26A8, TP53INP1, TBC1D24, RAP1B, RET, OPN4, NUB1, MIA2, LEPR, NKX6-1, RTTN, PNLIPRP2, POLA1, MAP2K3, PPIL1, PIK3CB, SPIN4, IPO5, SETMAR, SPATA2, SHB, SMPD1, IL17RA, MYOF, NF1

Column: peerj-13-20467-s006.xlsx-c5_go_v2023_2_Hs_symbols-Unnamed_784
Genes (201): RAP2A, TNF, VPS36, TREX1, IQGAP1, PACSIN3, SLC23A2, MIB1, SPINK1, UQCRB, MYRIP, IRS1, TIMP1, SLC17A1, METAP1, LAMB1, PCIF1, RALGAPB, HARS2, IFI27L1, NF2, TIPE3, PPP2R5A, LVRN, METAP1D, PFKFB4, SST, NUDT12, WDR47, NAMPT, PPP6C, STX18, RPL24, RTN4, IL18, SPICE1, RPL22, SNAI2, UBR5, ZNF184, SCG5, NCOA7, PARP9, NHLH1, SF1, SLC22A2, SCIN, SPAG17, TRAF6, ITGA9, NDE1, OR4C16, MUSTN1, PPP1R35, NDFIP1, OPN5, PTGS2, RGCC, NDRG2, RPL38, SLC1A1, PIK3CD, IRS2, ZDHHC2, IMPA2, PPFIA1, MAML1, SHH, PTH1R, KIF1C, VIL1, SPSB3, MIA3, SLIT1, SCT, KHSRP, TNFRSF1B, SLC2A14, STX8, RIT2, SUMO2, SLC8A3, PLSCR1, PRAMEF10, NMB, LILRB1, SYT11, SNF8, STXBP5, PPM1G, SLC8B1, TRAF2, SOX2, HSFX2, ZFP36, NELFA, SLC6A5, RBPJ, SORT1, PRR5, WNT1, SIN3A, PNP, MMRN2, PRDM1, PIH1D2, RSAD2, STK11, MAPT, SPIDR, MAP2K5, OR1L8, UBE2C, SLC31A1, UBE2D3, KITLG, VHL, VIRMA, TBX1, PHOX2B, NODAL, TET2, MGMT, STIMATE, LLGL1, MARK1, LIMK1, YWHAE, NOX1, PPP1R16A, PDE12, SF3B5, NRARP, SMYD2, UFL1, MOB3B, GLYCTK, ITPR3, SIX1, MT3, SGPL1, PAXIP1, PRKCB, PPIL2, TAF11L8, KCTD17, TRAK1, LSM2, NLGN1, KCND2, OPRD1, TPPP, SPNS2, TRIP13, SLC16A11, TP53INP2, MTNR1A, SLC1A2, ZBTB16, YAP1, TXN2, JADE3, RGN, PROX1, RUFY4, ZDHHC15, ZAR1, POF1B, PAH, SMPD3, PQBP1, NCF4, STAP1, PPP1R1B, SPATA20, SLC16A2, LMO4, SCO1, KAT2A, POU2F3, TUBB4A, POLB, LEPROT, IPO7, PKD2L1, KLHDC10, MRPS7, MSL1, MIEF2, TBX22, LGI1, TICAM2, IL17RC, PDCD10, PTPN6, KDM1A, TSPAN1, SV2A, LYRM7, NXT1, TTBK2

Column: peerj-13-20467-s006.xlsx-c5_go_v2023_2_Hs_symbols-Unnamed_785
Genes (198): IRS1, MIPEP, STXBP1, SLC7A11, MAPK14, IRS4, SCO2, PNPLA3, RNF13, PFKL, PPP1R10, TTC12, LIMK2, POLB, WNT10B, RTRAF, TNN, NXT2, UNC93B1, SHOC2, SLC16A12, STK16, PIK3CG, NANOG, SMYD3, SLC9B2, VILL, NRG1, PAX6, LILRB2, SCGB1A1, SFPQ, TTR, NHLH2, MTCH1, NECAB2, PKHD1L1, PRDM14, TBX3, METTL13, SURF4, PRAMEF11, RBPMS, SLC4A2, LMTK2, TREM2, MAML2, TAF11L9, MICALL1, ZNF185, MYB, MBD1, ITGAD, ZDHHC17, PTPN1, SF3A2, MNT, IRAK1, YY1, PDCD4, KCND3, LSM3, NCSTN, PPHLN1, PBX1, NUDT15, LFNG, PQBP1, ZFYVE26, NDEL1, PANX1, IL18R1, PRR5L, RSL1D1, RAP2B, SNPH, KIF20A, SLC27A4, JTB, SCN5A, RPS6KA1, SNRK, PKP1, KL, SAC3D1, NLRP3, MACROH2A1, SV2B, SPINK2, SIPA1, JAGN1, PPP1R9B, SMPD4, SIX4, PRAG1, OR1M1, UBR7, MOB3C, TIGIT, TRIB3, SPSB4, SLC26A5, MICAL3, SOX9, ZAR1L, ZBTB7A, POLD1, SZT2, TPP2, RHOA, PPP2CA, INAVA, TRAF3, RAN, RGP1, YWHAG, NDFIP1, GMDS, PID1, NDFIP2, KLHL15, NAPA, SPP1, PLSCR3, NOG, UBE2G2, SLC6A6, PPIL3, LYPLA2, UBE2D1, KDR, HSFX3, SSTR1, RPL26, STK39, KAT5, RPL22L1, LLPH, SH2D2A, SPAG5, MRPS9, OPRK1, TPPP2, TXNDC2, PPP1R16B, TBX20, VPS37A, LGI4, KCTD2, TRPM2, VPS13B, TUBB4B, SLC31A2, PRKCD, TET3, IRS2, STAT3, OPRD1, STX1A, PDCD10, PRXL2B, IL1A, HASPIN, WHAMM, PDPK1, NOX4, TREX2, PTPRC, TIMP2, TNS2, WBP11, ZDHHC3, MBLAC2, MSL2, UQCRC1, POU3F1, LAMB2, SLC9A1, OR4C3, TNFAIP2, NELFE, SPPL2A, NFATC2, MTOR, SCYL1, SPATA22, SPRY1, SPA17, PPP2R5B, SLC1A2, PTH2R, SVIP, PANO1, SLIT2, NMBR, IFI27L2, SLC17A2, METAP1D

Column: peerj-13-20467-s006.xlsx-c5_go_v2023_2_Hs_symbols-Unnamed_786
Genes (196): TXNRD1, ISL1, HBS1L, TEX15, MINAR2, SQSTM1, TUBB6, PRRC1, IRS2, SLC9A8, HSFY1, SLC5A3, TBX4, PPP1R17, POU3F2, SLC1A1, PRXL2C, KLB, PPP2R5B, UBXN1, PTPN5, SPIRE1, OGDH, NANOGP8, RPL26L1, INHBA, NONO, IL1B, OR1N1, PRAMEF12, LAMB3, TAF12, LMTK3, LGI1, NFE2L2, PCNA, PNPLA6, SOX4, SYVN1, SCNN1A, MSL3, PAOX, STRIT1, OR2A4, SRARP, SFR1, NUDT16, MICAL1, PANX2, NFATC4, TAF3, SMAD3, MOK, TRAF7, SSTR2, KIAA0319, SLC6A9, STAT5B, KIF20B, PPP2R2A, USP15, RAP2C, SCYL2, TRIB1, SNX10, RS1, SLC16A13, TSR1, SPAAR, PFKM, OR4C45, SPPL2B, TUBB, SPAG6, METAP2, TBX5, ZC3H12A, PPIF, SLITRK1, TIRAP, MBD3, SIN3A, LMO4, KLF4, TOM1, PM20D1, NDFIP2, RPL23, LLGL1, TTC19, SNCA, SLC39A12, PCSK5, TIMP3, PELI1, METTL15, RHBDD3, TRIAP1, JUN, WHRN, ISG15, PRICKLE1, IFI6, GMPPB, MTMR2, RAP1GAP, QRFPR, LZTS1, VPS37B, UBE2J1, MOSMO, UBE2K, MAPK3, SLC6A4, POLR2M, JAK2, RHOH, PPP1R8, PDCL3, LSM4, ZPR1, MYC, NRP1, NAPB, UQCRC2, SCT, MID1, NMI, MACROH2A2, SPARC, SPATA24, IL18RAP, YY2, TNFAIP3, KCNQ1, RSL24D1, SLC9A5, STK17A, PKP2, MAML3, ZMYND8, RNF167, SIPA1L1, PLCB2, SLC34A1, SASS6, NDP, NOX5, IRAK2, SF3A3, PRDX2, ZBTB16, PPP2R5C, ZBTB7B, SLC1A3, WNT3A, LILRB3, RYBP, SHB, PRKCE, SPRY2, PDCD5, RBPMS2, MRRF, PIK3R1, VPS4A, TPPP3, NECTIN1, VPS54, TRIM27, KLHL31, SV2C, ITGAE, KCNE1, PPP1R13B, WBP4, SETD2, MBOAT1, PRDM1, KCTD5, POLD3, STX1B, OPRK1, SV2B, ZFYVE27, NDUFA1, MUS81, PTPRJ, NIBAN2, TOP1, NLRP7, LGR6, ZNF195, SLC17A3, STXBP3, TREML1

Column: peerj-13-20467-s006.xlsx-c5_go_v2023_2_Hs_symbols-Unnamed_787
Genes (193): KICS2, HCK, TP63, TLR1, PDCL3, RIC8A, MYBL1, PRKCQ, LGR5, SPN, IL1R1, TAF8, MAMSTR, TOM1L1, SLC1A4, LAMB4, POU3F3, NME8, STING1, MSI1, ZCWPW1, PPP1R15A, IL1A, MTPN, KCNE2, SINHCAF, KIF21A, LHFPL5, LMX1A, NECTIN3, VSIG1, MBOAT2, PMVK, PNPLA7, OR4C46, WDR33, SRBD1, NFE2L2, WNT4, SSTR3, TRIM11, NAP1L1, ZC3H12A, PELI3, UBE2J2, SLC7A1, SHC1, SLC8A2, RHBDF1, ORAI1, SNX19, TPX2, SUMO1, STX4, PPM1E, NEK10, SVIP, PTPRS, STK17B, TCF12, MSL3B, TAF13, VPS37C, PDCD10, PPP3CA, GMPR, UBE2L3, OR1N2, TRIM16, PANX3, LLGL2, MAGI1, MAGEA3, TXNRD2, MORC3, HSFY2, ITGAL, TBX5, SLC35D3, NDUFA10, RASSF9, IRS4, NSDHL, TREX1, MBNL3, SCTR, STXBP4, PDE4D, WIPF1, SNX10, PNOC, TIMP4, MPIG6B, PRKCA, NUDT16L1, RPL27, ZBED1, NOD2, KLF14, SGF29, MIEN1, LONP1, RASIP1, PRDM12, NPHP3, PIK3R3, SMAD7, RSPO2, SPAG6, TUBB8, USP17L2, PRAMEF14, PKP3, SLC16A14, RPL23A, ITGA3, OPRL1, PSEN1, NDN, MIB1, PAPPA, PRKACA, METTL17, SLIT1, NIPBL, SAXO1, IFIT2, MAPK7, SOCS1, ZNF335, SCYL3, MLANA, SLITRK2, PPP2R5D, IRAK3, PPWD1, SAMD4A, ZNF2, POLH, NOP53, SNTA1, UQCRFS1, RTF1, PIK3R2, TTC23L, SVBP, NFKBIA, WAS, SETD3, SHANK3, SLC17A4, RNF183, MID1IP1, JUNB, OGT, ITCH, TAF1, TUBA1B, SIPA1L3, TUBB4B, INHBB, SPAST, PPP1R1A, STAMBP, PSAT1, KMT5A, UBXN2A, TNFRSF12A, PYURF, POTEE, NCAN, JAK3, RELA, LSM6, TRIM28, KDM1A, SRC, SDCBP, SPIRE2, SPPL3, PFKP, SPTBN1, SMO, TFAP2C, LILRB4, SLC25A27, MYDGF, NDRG4, RAMP1, SPATA25, KLHDC10, SLC9B1, ZFP36

Column: peerj-13-20467-s006.xlsx-c5_go_v2023_2_Hs_symbols-Unnamed_788
Genes (190): ITGAV, UBE2L3, STAMBPL1, SOCS3, LHX1, TOM1L2, SRP9, WHR1, TLR2, SPATA31A1, MAGEA6, NCDN, TCF15, SNX6, PNPLA8, PUM1, SUSD4, NEDD4, POTEF, PRDM4, NFIB, NOSTRIN, TPBG, STK39, VSTM4, METTL4, PPP2R5E, OIT3, SYCN, UCHL3, WNT5A, SEC24A, MSI2, RHEB, TRIM29, JAM2, SH2B1, NOD1, SYBU, SSTR4, SNX4, TAF9, RBSN, MBOAT4, MAP2K1, MYF5, MSX1, PPP1R1B, SHH, PDCD6, IFT56, PRAMEF15, PF4, KCNE3, PDGFA, SLIT2, ZBTB1, LAMC1, RBM11, NGF, PPP5C, ZNF205, PRKCZ, PIN1, PLRG1, SRPX, IL1B, IRAK4, NSUN2, IL23A, ITGA1, KIF21B, PRDM8, NODAL, OPRM1, MAPK8IP1, TRIM22, IFIT3, KMT5B, GMPR2, TUBB, SBDS, HSPA2, RIPK2, PDE2A, NCAN, SURF1, PPP3CB, RSPO3, PNLIP, VPS37D, NDUFA13, SOCS1, SAMD4B, NDUFS4, SLC7A11, PARK7, SPATA17, SRC, TUBB8B, SPAG9, TBX6, PDCD2, ZC3H8, LIME1, WDR77, SLC9C1, HCN1, POLK, WASF1, PRKACB, MOS, POMGNT1, KDM1A, SIRT1, MAP1B, TAF1L, YES1, INPP5K, SRD5A1, PPM1F, TARDBP, USP18, SLC17A5, TXNRD3, NEK11, SLC16A2, REPS2, RPL27A, UBE2N, TNFSF12, MINDY1, MBOAT2, PSMD10, KIF14, TRIM40, MID2, SPO11, RAB10, PPP1R35, ITGAM, RPL24, TFPT, SLITRK3, ZDBF2, KLHL25, SLC1A7, SKIL, TRDN, MLEC, ISL1, SNAP25, NDUFA11, SLC36A2, SLC25A31, MPV17L, SDF4, PGAM1, PSEN1, PCSK9, OSCP1, SELENOP, PRKCD, RNF31, NPPA, SGIP1, JUND, NKRF, OR4C5, SMPX, ZNF365, RAMP2, LGR6, LPAR1, KLF2, ZFPM1, POU3F4, MYCBP, KDM3A, LMNA, STXBP1, MTR, SRA1, TXNDC5, LTBP1, MIF, NUPR1, SMAD3, TRIM32, LOX

Column: peerj-13-20467-s006.xlsx-c5_go_v2023_2_Hs_symbols-Unnamed_789
Genes (196): NEFH, SHMT1, TREM2, SRD5A2, LIMK1, LHB, UBL4A, MIS12, TRMT10C, TBL1X, METTL8, GMPS, RET, HTRA2, SLITRK4, PPP1R1C, KCNE4, ZNF208, RIPOR2, PRKDC, MRE11, RBM44, SOCS1, MME, ZNF207, NEDD4, RAMP3, MCF2, TMF1, SCFD1, WDR83, SPATA31A3, RAB14, SIRT2, STMP1, SLIT3, NEK2, LRGUK, TRIM39, SLITRK1, PPP1R9B, TRIM25, TLR3, IL38, MRAP, HCN2, PF4V1, TBXT, SNX6, RIC1, PSRC1, PNPO, PDE4B, SMCR8, OSMR, SOCS5, KMO, MINDY2, SNAP23, SSTR5, PRKAR1A, PNN, IFNA2, SLC17A6, TUBB1, PGAP1, NEDD9, NFKB2, SHOX2, UBE2S, XBP1, SPATA7, SLC20A1, POSTN, UQCRH, PBK, SLC16A3, LMNB1, SPOCD1, STAP1, KISS1, OR10A2, NOG, SSB, KIF22, SLCO4C1, NCCRP1, POTEI, TASOR, SHANK3, PPP4R3A, ROBO1, LHX2, KDM2B, STK24, PRAMEF17, TGM2, NCK2, TRIM33, ITGA10, NGFR, ITGAV, RUNX3, ZPBP, PQBP1, ZFP41, TAF2, TYR, MUL1, JAM3, TPCN1, STT3A, SYNGR1, OR4C6, RCC2, PPP1R10, SLC25A4, ITGA2, KDM3B, SELL, OR1Q1, MAPK8IP2, RPL28, MSX2, PRIM1, PPP3CC, TNMD, TCF3, PIP5KL1, NPPB, IL24, KMT5C, ZBTB11, POMK, NOD2, SRPX2, SAMSN1, PSPH, MAP2K2, SPART, NTN1, SHLD1, LTBP4, INPPL1, PUM2, PDCL3, MITD1, ZFYVE28, NKX1-1, MAP2, PITX1, POU4F1, SKOR2, WASF2, OAS2, MYCBPAP, SEC16A, TYRO3, USP27X, STXBP5, PDCD5, PREX1, RTN4, PNLIPRP2, SNAPIN, PDGFB, IRF1, MAGOH, PRKCE, VPS39, LAMC2, TCIRG1, STAG1, SLC7A2, UFC1, ITGB1, NOTCH1, WDR37, SYCN, OMA1, SELENOK, MYF6, TPGS1, NDUFA12, RPL26, SYK, SOCS3, ZEB1, MBOAT7, TTC28, KANK2, LPAR3, SLC38A9, TUBD1, KLHDC10, TRIM46

Column: peerj-13-20467-s006.xlsx-c5_go_v2023_2_Hs_symbols-Unnamed_790
Genes (192): MRNIP, VPS41, NPPC, KRT13, NTN4, SLIRP, REEP6, POU4F2, SHROOM1, PDGFC, PDE3B, RBPMS, RGMA, TCN1, UQCRHL, NONO, GNAI3, RNASE10, RPL29, MTFMT, SOD1, TRIM27, SPG11, TCF12, PITX2, MMGT1, SNCA, PRKAA1, SLITRK5, STAG2, PRIM2, MAGOHB, ZGPAT, NGRN, SLC16A4, IRF2, PREX2, PRKG1, SLC17A7, NCK1, ZFP36L1, LIMK2, LRGUK, USP29, PDCD6, PCBP2, ZFP57, NOTCH2, KDM6A, SLC7A3, NDUFA13, LRP4, TBL1XR1, NKX1-2, PVR, SELP, SLC11A2, POTEJ, PTGDS, RUNX2, MBTPS1, TPX2, SLC39A14, IL27RA, OAZ1, SLC25A5, PPP2CA, ST14, TRIP12, UBE2V1, THAP7, NCS1, ITGAX, MAPKAP1, TUBE1, TBC1D32, SHLD2, SNTA1, MYLK3, RIDA, STAP1, SPP1, PNO1, NEK6, ITGA3, SYBU, SELENON, PTEN, SOCS3, NOS3, SOCS5, MAP4, NEFH, PPP4R3B, HCN3, TTC39A, PGAP2, LHX3, SEMA4D, TPCN2, JCHAIN, PRKCG, TNC, MTA1, LMNB2, KCNE5, RXRB, SEC24B, UBA1, ZNF212, ZPBP2, SREBF1, PNPLA1, HUS1, STAT2, POU3F4, PON1, SYK, TAF3, TRIM37, ITGB2, RAB18, NEFL, SLC20A2, MCRIP1, KIF23, STK25, SPATA31A5, SLURP1, TCF4, KLHL22, PRAMEF19, TLR4, WASF3, SIRT1, PPT1, OR1S1, PPP1R35, MRAP2, PPP1R2, TUBB2A, MUSK, KPTN, OPA1, ROCK1, XCL1, SCLT1, IFNB1, MYH9, NEK10, MISP, ZNF804A, NGFR, UBL4B, LIPA, TRMT6, SYPL1, MAP2K3, ITGA11, UFL1, KIT, KASH5, WDR48, SIX2, TNN, SHMT2, METTL9, PDE4D, ZBTB12, SPC25, KDM3A, SOCS2, LUM, OR4D1, PRKDC, SMAD1, UBASH3B, SYNCRIP, STT3B, PKN1, SUCNR1, PGC, INS, IL1R1, RPL26L1, MKLN1, OR10A3, MINDY3, LAMC3, RGR, OTOA, TRIM58

Column: peerj-13-20467-s006.xlsx-c5_go_v2023_2_Hs_symbols-Unnamed_791
Genes (190): NHLRC1, SLC17A8, KRT17, INSIG1, ITGA2, SHROOM2, KREMEN1, PRKD1, MSTN, RPL3, PTGES, SHLD3, SLC25A6, KLK14, TUBG1, STAT3, SYN1, LITAF, ITGB6, PPP1R26, NOTCH1, SNTB1, LRIG2, SMO, ROBO1, OR4D10, OAZ2, TNF, PRAMEF2, PKN2, PITX3, PPP4R3C, REP15, THRA, OSBPL3, KDM5B, SRR, RAB1B, OR10A4, PPP3CB, SMAD1, TPP1, MAPKAPK5, PDGFD, ROCK2, SYT1, TRAK1, KCNF1, MST1, PRKDC, STAMBP, SIX3, RGMB, NEFL, TUBB2B, PPARA, IL33, RHO, SIAH1, FYRD1, UBL5, UBE2C, SPDL1, SDC1, KIF24, LMOD1, SLX4, LIPG, STAT5B, NIBAN2, SIRT6, SPHK1, TCF7L2, JMJD6, PPP2R1A, SELENOT, PTGES3, PRAP1, PNPT1, USP38, NKX2-1, SNX12, TBX21, NCK2, MTA2, VPS4A, SYK, ITGB1, MDK, TTC8, KITLG, SLC16A5, SOX11, UQCRQ, ZBTB14, LZTS2, MYCBP2, NOS2, ZFX, PDGFA, UBA52, IFNG, MKKS, SOD2, MFF, PCNP, TAF4, STK26, SECISBP2, ZFP36L2, NPR1, WTAP, LHX4, TRIM41, ZNF431, STUB1, TRO, MBTPS2, WFS1, MYOCD, SENP2, SEMA4C, RILP, SLC39A4, LAPTM5, PGAP3, PRKACA, GNB3, KDM6B, ZW10, TRIP13, PNPLA2, IRF3, SLITRK6, TLR5, MMP23B, UBE2V2, IL1R2, RXFP1, PVRIG, NOTCH3, TACO1, UFM1, HCN4, S100A13, MAP7D3, SLC1A3, NEK7, TRPC5, PRLR, MINDY4, OR1S2, MTG1, MLC1, STAB2, HUS1B, RBPMS2, YES1, TRMT61A, TCF15, LRP5, POU4F1, SPPL2C, TANK, ZNF214, NDUFA2, MAP2K5, SLC7A5, OTOF, NEK3, TRIM54, SLC22A1, TCN2, SOS1, PRICKLE1, PGLYRP1, SPATA31A6, PDGFB, POU4F3, RPL27, ITGA4, MAOA, SOCS4, SNX13, NCSTN, PRKRA, TNNI3, KAT14, NTRK1, NEFM

Column: peerj-13-20467-s006.xlsx-c5_go_v2023_2_Hs_symbols-Unnamed_792
Genes (194): RAB21, PRKD2, SERBP1, OSBPL6, SEPTIN1, PYCARD, PELI1, SOX4, INSIG2, IL34, NCKAP1, PRKAR1A, ZNF22, SOS1, PKD1, RORB, ITGA5, SHROOM3, NKX2-2, OAZ3, MAPKBP1, LMOD2, RYK, PPY, STX1A, PGAP4, SPATA31A7, PRAMEF20, TRAF2, KAT2A, MON1A, SOCS5, PDGFRB, TAF4B, IRF4, RCC1, NOVA1, ROR1, MFHAS1, USP30, TUBB3, SLC46A1, SLC18A1, KRTCAP2, STK3, NES, NDUFA3, NEMF, LHX5, NUMA1, NELFA, PNPLA3, S100A16, SDC4, NINJ1, STAT5B, TCF7L2, MAP2K7, KRT13, MACF1, NIBAN1, SYNE1, SOX1, MYCL, SMAD2, SIX4, ICE1, SIX1, VPS4B, XAB2, SLC35F6, TNFRSF11A, ZFPM1, UBE2K, KL, POU4F2, NOTCH4, SRC, PRAP1, MMP24, SSH1, MTM1, STRC, ROBO2, TUBG2, LITAF, UHRF1, SNX3, PRKRIP1, ITGA2B, STAT6, LRP6, IL1RAP, RPL27A, PRKCI, NPR2, PRMT1, PRDM7, RPL30, UBR5, MAOB, SLC22A17, SERPINF1, TLK1, OR10A5, USP50, RIPK2, MAPK15, NDE1, SPHK2, RET, TENM4, SYT11, MTG2, NANOS1, MCAT, LAX1, MKS1, GNE, RGS14, SMOC2, YTHDF2, ZWILCH, PDGFRA, PRMT5, KEAP1, PPARD, SHOC1, PPARGC1A, SPEF1, PPL, TRAK2, LRP12, TRIM69, LMO1, SLC7A8, SLC16A6, IFT57, POP1, TLR6, PPP1R27, ITGB8, MDM2, PLA2G7, TRIOBP, PGLYRP2, TCIRG1, PCSK9, NEGR1, TRRAP, KLK5, OR2A1, SNTB2, SMAD1, TARBP2, ZGLP1, JPH1, SELENOP, TRPV1, SIAH2, SYN2, MTA3, TCF21, TRMT61B, MIPEP, SLC23A2, OTOG, NOS3, ITGB1BP1, TTLL1, TESC, UBE3A, PTGS2, POU5F1, OR4D11, SLK, HELB, KCNG1, MST1R, WHRN, ZNF593, UBQLN1, PPP2R3B, TRPS1, KIF25, SYT2, ZBTB16, KDM6B, PTGES2, TREX1, PDGFC, PDGFB, MYOD1, SNX18
